Source: Rummagene, which extracts columns of genes from supplementary tables. Genes are given as human symbols even where the study used another organism, and not in the table's order.

Genes (1836): ITGAL CNTN2 JADE3 ZNF236 SEC61A1 FSIP2 COBL MRE11 KCNJ2 COPS5 RTL9 SEMG2 FBXW5 FDX2 HPS6 BANK1 USP49 CAPN9 AEBP2 FIGNL1 UBC B3GNT2 TARS1 CCNL1 IGBP1 UNC79 NOP2 SSTR2 LARGE1 THADA SLC12A6 DNAH17 TRPV2 SYT8 MAMLD1 NPHS1 TMC2 OSBPL6 LRRC8A CSRNP2 MAGEC3 ANGEL2 RTL3 RAB40B MTFR2 CPXM1 PLS1 KCNK12 RYR2 SNCAIP HRH1 MAST4 COL14A1 AFG2A LTK TBC1D10B CYP2U1 PRAME NSMAF MCM3AP MXRA5 ABI2 FAM209B SMARCC1 C1orf94 TCERG1 PLEKHA6 DEPDC7 CTXN3 NLRX1 CRAT PARVA OR5L2 COL5A2 SHMT1 CRTAP NLRP10 UBA6 ZBTB8B CELSR3 BEAN1 SEH1L TUT4 PHC1 OBSCN RBBP5 DNAH6 EYA1 DPP6 ANO10 FAT3 LRP1 NAGK DSC1 RUNX1T1 PTPRF DMRTB1 UBE3B EXOSC10 TAL1 ARHGEF26 CHRNG TOX2 CUEDC1 ETV5 SRM ZSCAN29 OR12D2 DNAH5 RAD54L LIN9 PBRM1 OR14I1 ZNF839 ERCC6L ADGRG4 SMAD3 CHST14 FUT7 CHD7 UBR5 AKAP9 TRIM25 CYP4F2 ZNF775 RP1 COPE SMIM23 ERICH4 ARMC3 CSDE1 MFHAS1 KDM4C PPP1R13L SRCIN1 FLNA GYG2 FASTK IQGAP1 RHBDL3 MAP7D2 SH3RF2 STK11 ITIH4 SBF2 RSRC2 PRDM2 BAZ2A DYNC2H1 HS3ST6 CYP2A13 ELP2 SUCO LHX3 TOP3B SOCS5 EGFL6 IQCE TAF1L OR52A1 ATP8B3 MIGA2 ANKRD35 CTCF MYC CTC1 MAGEA6 CRYBA4 CDK5RAP2 GTF2F1 DPH5 GALNT17 TET1 KIAA1586 SMO HCN1 FMN1 PI4KA MAN2B1 AP5M1 TMBIM1 PPM1E CFHR2 EIF3H INPP5J RHCE SPIRE1 SH3KBP1 UTP20 ALG13 KIR3DL2 SLC28A1 FIG4 SLAMF8 SAXO6 PGF ATRN IRS4 CCDC154 TMEM177 HMCN1 NDST3 MUC6 NBPF6 QPCT ADCY8 RNF31 DRC4 PKHD1L1 ING1 TACC1 C17orf75 HNRNPM PADI2 LALBA ANLN CRB2 SYT15 MAGEB17 ZNF182 PCSK6 PDE4DIP NID1 KIF26B ZNF551 DLG2 DALRD3 ABT1 NELFA DCLK2 UNC93A PEX5L COL4A6 FAM111A NES DIO2 HLA-DOA IHH MAP3K5 FBXW8 ABTB3 ATAD2B TPBG THSD4 FAM180B KIF1A SDK1 KIF26A RBL2 JAKMIP3 WDR46 LDAH GAB4 POM121L2 ANKRD31 KRT27 CIART TCHH KRT8 TRIM69 VNN1 CASKIN2 SPTBN4 IGSF10 SLC38A5 ACVR1C ZNF541 ZNF569 PPFIA3 PCYOX1 ZNF711 PUM2 WDFY3 P2RY1 MTMR1 CD79A KAT2B USP6NL CHD8 RFX8 CEP250 SETD1B TACC2 KANK3 RBFOX1 ZNF814 DCAF7 NOSTRIN CECR2 ABCF3 ERG PAN2 CD8B NLRP5 HK3 TRPM2 LRCH3 CACNA1I BRCA1 MAP2K2 MAMDC2 MCM10 ZFHX4 RHEX RNPEPL1 LRP6 SYNE2 PTPRO RNF43 TTLL8 HELQ HERC6 ZMIZ2 BCKDHB FSCB RPH3AL ELK1 RMP64 SRF SLC45A3 BRPF1 TUBA3D UNC5D AOC3 DNA2 PPP6R1 NKPD1 LATS2 DDX56 GPX5 OR11H4 MTMR8 ABCA4 TRIM49 PLEKHN1 TASOR2 ZNF653 PHF20L1 TAF12 TP53BP1 SETBP1 ARPP21 ADCY10 DMBX1 AR ATF6B PITHD1 CDH4 RPS6KA1 GRIN2D CD164L2 ADGRV1 XRCC2 GRIK2 RBMXL3 CCDC175 DDHD1 ABCA13 CATSPERG CENPP MCMBP OCA2 WNT10A IFNAR2 CFD CLVS2 OR51G2 TMEM43 TMEM145 KATNAL1 TNN GRID2 NOP9 FBXL13 MGAT1 RNF213 ANXA9 CCDC180 SLC25A15 CCDC198 WDFY4 TSHZ3 C3orf38 ADCY6 RPRD2 TCAIM TTLL10 RHPN2 TLL1 SLITRK3 MAN1C1 GRK3 CRTAM MAD1L1 OR4M2 ICOSLG ADD1 LILRA1 TEK PDCD6IP HJV DNAH3 ANKRD45 UBQLN1 AGAP3 SGIP1 PIK3C2A JARID2 NPAS4 CFAP69 PCK2 RANGAP1 KCNH8 CCNP USP6 LIPE SRPK3 BLTP3A CACNA2D4 MRGPRF ANKRD11 SEC23A ASRGL1 C1QTNF5 ALDH1L2 CBS IBA57 ARSK SARDH VWA5A GCNT7 ZNF556 RASA4 ZNF398 SUPT7L RNF34 RGS7 TFR2 ADCK1 SLC67A2 RFPL4A PSMD1 CFAP74 PCNX2 NFATC3 LRIG2 ZNF174 SULT1A2 TRIM27 COL18A1 ZNF214 SLC5A12 RUVBL1 DDIAS PLEC LRRC53 NEB CSN1S1 SETD2 DOCK8 TRPM6 EGR1 CRYGD MST1 TLX1 DRP2 DSG1 FOXRED1 OTOG PCDH12 SENP2 CCL11 ICAM5 VWA3A LRRC66 OPN5 BBS12 ARHGEF2 EPPK1 LSR CCNT2 SIGLEC11 CRYBG2 DCTPP1 PDGFB MFAP1 WDPCP VXN PSG6 NRXN2 HIVEP1 NEK4 DACH1 NCOR2 ZMAT1 ESRRA ZAN NUS1 PPM1F TSPOAP1 KMT2C TMEM86A PCDH15 HTR2C PPM1L BLTP2 RORB ABHD17C RPS6KA6 NRXN3 TRIM2 PHLDB2 SLC12A7 RBMXL1 NDUFB9 NAXD FASTKD3 SUDS3 IGF1R SPTBN2 KIF1C TMEM135 SKAP1 CMYA5 CASK TEAD3 EBF3 DIP2B AIPL1 RGS3 RHOJ ADORA1 KCNH3 RANBP3L RRP1 POLR2K HBP1 HES6 LRRC8E MRPL45 ASB15 TRIM24 DDX24 OSBPL11 UQCRB PLXNA1 ARHGEF3 ASH1L ADAMTS14 PDIA2 ZNF493 GDA TAF6L SV2A NSUN7 RNF133 ECE1 ZNF331 BOD1L1 TAT RASEF TRIM10 HLX NOL4L S1PR2 PNISR SMC4 MYO15A IGDCC4 ARHGAP31 C1RL PCLO SPESP1 C9orf72 CFAP47 KLHL41 PTPRG NACC2 SH3GL2 LRRC14 ANGPT1 FUT3 OR2T11 CALCOCO2 PRODH SAMD9L WNK1 SMARCA5 AHDC1 CHIT1 SPTAN1 TTC9B ABCC12 BTN2A2 C3orf52 CLCN3 CDH6 PDE1C KCNJ11 C5 RBM15B COL1A2 CBLN1 U2AF2 HSD17B6 CADM4 PLCG1 STAG1 ZNF217 RFPL2 PRRC2A SNTG1 PDLIM4 YAF2 TESK1 OSMR EFCAB8 MAPK13 FANK1 FYB2 DNAAF6 SLC35B2 SNX31 ZNF492 MADCAM1 ERCC2 DHRS2 PAK1 TRIM37 TRIM67 ADGRB3 ATL2 EME1 PSMA8 DNM1 POU2F3 DEPTOR RPL26 LRP2 HPS5 IFNA6 FOSL2 ZNF778 ZNF671 GABRR1 ETAA1 TAS2R19 SMCR8 FRYL CNTNAP1 SP8 ACACB DNAJC12 NEK8 CTNS NOTCH2 CYBB SLC6A6 SLC4A1 GRIN2A ASPRV1 NAB2 HTRA1 CREB3L1 SLFN11 SYTL4 LRRC3C ZIC4 USP19 CYP4F3 GLI2 TMPRSS11A COL5A3 ATP2C2 TEX13A PCDHGB7 PLD5 PDCD1LG2 ZSCAN5C CABP7 SKOR1 ANK1 FANCM PKHD1 CFAP54 MYLK3 HORMAD1 F10 CALN1 MYRF PM20D1 AKAP6 CLK1 DENND4B RPGRIP1 PITRM1 SIX6 HDAC2 IPO11 NHSL3 KCNT1 TMEM144 DNAH1 H1-2 ANKRD13C TEX11 ADAM30 ESCO2 FAM171A1 TRMT5 LCOR PRPF4 OAF H4C3 GSPT2 TM7SF3 PNLIPRP3 CELSR1 PGM3 SLC6A8 LRRC49 AK2 ADRA1D SFI1 HRAS GABRG3 CDKN1B PDZD2 KCND2 CYTH1 CDK2 SYNGAP1 DPP4 HPX ANO7 MYH15 RB1 NCAPD2 LIPH TMTC2 TBC1D2B OR4K15 OR2L3 FAF1 DLG1 LAMA3 RAP1GAP IRF2 MAPKAPK5 FGF11 ENKUR ZNF570 ITGB2 OR6C1 TAB3 GGT5 TTN ZNF574 CLEC18A DDX10 RTL1 HIVEP3 HEY2 GOLIM4 ZNF615 ATP2B1 ANGPTL2 SNAPC4 SH3GL1 EPHA6 CCDC125 NCDN SEZ6L2 PLEKHO1 CACNA1C EFR3A ANKRD26 TMC3 DHX15 USP36 OR13C4 DSCAM KRT24 AFAP1 SPATA6 RUNDC3B HIPK1 NEDD4 RNASEL CACNA1A ANKRD6 RRP7A COX6C MYH2 SGK3 ABCF1 ASCC3 HSD3B1 TENM1 B3GNT5 ABL1 STARD7 ZFP62 CYP11B1 PAXBP1 SEMA5A MAB21L4 CYP2B6 TDRD9 ZFX GRM5 MROH2B OR6C70 OR6C75 OR4E2 TREX1 STKLD1 ARNT EFTUD2 GYPC FLG MYG1 FGF18 MSX2 OR13C2 GARRE1 MFRP LIPI ZPLD1 TNFSF13B ZNF407 DDX43 PTH1R EML2 MST1R RAI1 MOV10L1 CAPZB CCSER1 THNSL1 RAB36 OTUD6A CNOT1 CLRN1 RBM4B ARHGEF10L ZFP90 LRRTM3 CACNG3 NCOA3 SPHK2 CREG2 NOP53 IFNL2 SACK1B C4orf33 SLC4A7 SMARCAD1 TOP2A ANPEP TCN2 FAM20A MORN4 EVX1 LRGUK TRIP12 UNC13C SCN1B RTTN DNAH14 MAP2K3 ERBB2 ARHGAP36 HSPB3 SERTAD3 RAB5C CCDC14 ADGB RPGRIP1L MYCN TTLL7 BIRC7 CORO2B ELAPOR2 ACVR2A TTC39A CNTF SMARCA4 CNR1 PCDHGB4 NHS ZFYVE16 C8A GDE1 RAPGEF3 H2AZ2 SLC5A1 GCK ABI1 SPHKAP BRDT ALPP MRTFB BRD2 ZNF318 PKD1L1 ZNF646 CERKL MYH7 AFG2B GNA15 ABCC8 INSM1 DERL1 FOCAD TPK1 ZNF461 ARG2 FRAS1 MAGEB4 ZNF785 GRIA2 C16orf54 CSPG4 SAC3D1 OR2T1 LTB4R2 FNBP1 ADRA1A DNASE1L3 SHANK2 HS3ST1 SLC9C1 PRB4 TGS1 IL1RAPL1 SYTL2 FIGN ERICH6 ABHD10 APPL2 HNRNPR VIPAS39 ANKS1B MAN2C1 MVD OR6C68 MYO6 CRLF1 PAX3 MYO16 MTTP TCF20 PAX6 ERCC6 AP3D1 APOBEC3D ANP32D CKAP2 PABIR3 AKT1 ALPG HECTD4 GNA12 VNN2 RARG FADS2 DCDC2 SLC4A2 CDKN2D MYO7B SNTB1 SRRM2 ZBTB21 ABLIM1 THBS4 ENAH MUC4 FAM193A ACTN1 ADGRF4 TRIM58 BTF3 LRRC34 VARS2 PDZD4 LIFR FGFR4 EFCAB13 ADAMTS4 CMAS GPRASP1 ARID1A NRCAM TLR3 PBX1 MID2 PCDHGA5 ANO1 C5orf34 LRRC1 NOX5 ABCC5 ABCA10 CAMKV JMJD1C MOV10 ACP3 BMAL1 B4GALT7 ATG2A POF1B N4BP1 ZNF536 GOLGA1 CSMD1 UNC80 DNAH8 MCOLN2 LRTM3 LACTB2 GMPS CROCC DHRS4 GNPAT ADRA2A GEMIN5 MORN1 AK9 COL7A1 C2CD4D DLC1 KIRREL3 SHANK3 PDS5B PRAMEF2 IQGAP3 ATP6V0C VGF SPAG1 MCM5 BTNL2 STAB1 PLEKHH3 KIF21B ALDH1A3 CHRNB4 SMAD4 IFRD1 PALD1 KLHL36 HLA-DRB1 HIRIP3 IGFL3 COP1 TP53 NLRP2 DIP2C TUBG1 ST6GAL2 SLC35A5 LRP1B KIAA1614 KLHL15 DDX11 PRKDC WDR54 CRACD ATM FLNC MRTFA FRMPD4 KNL1 DNAH11 VTI1B PCSK7 TMEM184B DHX30 RP1L1 TNS3 UGDH LRRC56 SIN3B GRM1 SAAL1 ZNF516 MALL SCGB2B2 CKAP4 STAT5B ARFGAP2 LRP5 ZC3H3 ARHGEF40 CCDC74A TLE3 ARAP1 ATR AQP10 SIK1 BRAT1 SPRY2 RANBP9 TRIM9 ZBTB49 CSNK2B SFSWAP ZNHIT6 ACAN PRKCQ APOB ASB17 BTBD8 SNPH IDH2 KPNA5 RIPK3 GPR101 FRMD4A NCF2 HDHD3 ENOX2 QRFPR PIK3CA ARFGEF3 RAD21L1 BAK1 TRIM54 VPS37C NYX CNNM2 MACF1 MAP7D3 VCAN POLR2L ERICH3 TP53TG5 MDN1 USP47 BSG KRT40 SLC35G6 GNE PGAP3 SYNJ2 VPS13B LRTM2 ANKRD60 PHF3 ASIC4 MUC16 CRY1 ITIH3 DGKZ DNMT1 RARS2 ADGRB1 ADAMTS2 HSPA6 OR51Q1 OR10H1 ADAMTS20 TOR1B USP20 CIITA RNF19B XIRP2 HAUS7 DST MGAT3 ACP2 EML5 TMEM41B SPEG MIB2 ROBO3 ASH2L INSL6 FREM1 GRM6 TRPC4 ARHGAP12 BSN AKAP11 VSIG2 SLITRK1 SIGLEC16 SERPINI2 MIER2 CHL1 RACK1 NRAP ZNF256 PRRC2C ANK2 SF3A2 MAP4K5 SYCE1 SLC12A5 RGS22 ZNF219 BNIP1 INTS2 PLXNB2 MYCBP2 UMPS KRTAP13-3 ZNF830 LSAMP PTPRU ABLIM3 ZNF45 SPEN PDLIM3 CDC42BPA CACNA1G SMARCAL1 NSUN5 OR6P1 MPLKIP KIF22 PRR11 ANKRD30A OR2V1 ANKRD34A TTC6 OR4C3 KMT5A RGMA CFAP45 CARS1 ENAM KRT73 ABCA9 EGLN3 HECW1 CRHR1 TAS2R1 NLRP14 EPHB1 ADAMTS16 CDT1 NEK11 FRMPD2 SHROOM2 ARAF RNF175 BSCL2 ABHD13 OXCT1 DYSF SLC9C2 BPI BPTF MTMR12 HIPK4 PRSS58 ZNF462 DCAF12L2 LONRF3 MATR3 ADGRG3 GRIN2C SEC24C CDC42BPB EPHB4 FAM186B FZD8 ICE1 UTRN HAT1 FBLN2 SIGLEC10 GBP1 FBXO17 ABHD3 OR4A15 PUDP CLEC14A LYRM1 TP63 CYP26B1 TBC1D26 SBNO2 MAGI3 SF3B1 SH3PXD2A RANBP17 NSMCE1 ZMYM1 NELL2 KDM1B TEX2 KIAA1549 RIN2 ORC1 PABPC5 PTCHD1 IQSEC3 FBXO11 IGLL1 IFT122 LRRC24 KIF14 EOGT CEP72 ARHGAP23 FGA NRP1 SYNE1 ARHGAP9 LAMA5 PSG11 SLC6A3 BRD1 CDC50A STAB2 MLH3 ATG13 DLL1 SLFN5 ATP10A ARHGAP4 CPNE4 KPNA1 VPS16 TBC1D8B FLRT3 TRPM3 CITED2 CACNA1B SPEF2 ITPKC INTS13 MAPK8IP3 WNT11 DSEL SRSF1 IGFN1 MDGA1 CGNL1 QTGAL PHC2 ZNF572 BMP1 EXOC3L1 MC3R NKTR HERC1 TIMP4 RAPGEF4 MAGEA8 PTPN21 HYDIN CLTC SPAG9 USP16 PRDM13 SUPT6H SERINC3 FLCN CLU EN1 BCL2L11 SEMA4C FAM222B VIT PIAS3 WNT4 RNASE11 LRRK1 COMMD2 KIAA1755 ABCD2 RASA3 RLF ZFP91 KCNQ5 ZNF275 COL9A2 DNAJC6 MACROH2A1 KICS2 GPR32 TPTE2 NEMF SMG8 MINK1 DUSP16 NGFR DLGAP4 BTAF1 TAF3 R3HCC1L TF TRIO SLC6A5 ITGA9 ARRB2 SLC22A10 STRBP NCBP2L EFHC1 TEKTL1 ADARB2 KRT25 ACAP3 CACNA1E MERTK HECTD3 UBE2O PAQR8 SH2B1 CSMD3 SYMPK AGL PCMTD1 TLE4 ZNF688 MANF TNR USP9X ADAMTS13 PPARGC1A CHST12 NR2E1 LIX1 PIP4P2 TFEC CHRNA9 PLAG1 STARD5 FKBP3 FCER1A ARMC9 ZNF384 DNAJC4 ATAD3A NCOA6 IYD ERO1B SIN3A CATIP PDXK RBFOX3 SEZ6L USP15 TSC2 GRHL3 PYHIN1 PHLDB1 CACNA2D2 ADGRG2 ZNF215 SYN1 OXR1 DZIP1L CPE SCFD1 DHX58 MUC3A FLRT2 PRKACB DEFB118 HLA-F EPHX4 CACNB2 MPG NUTM1 VWA3B LRWD1 CDKL5 SNAI2 LRRC27 TMPRSS15 LPCAT4 USP34 ADNP B3GNT8 TBC1D1 WDR88 OTX1 LGR6 ZNF726 ATP6V0A4 USF3 NHSL1 ZNF229 BICRA WEE1 DEPDC1B SLIT3 ATP11B GON4L ADGRA1 CCDC39 FER1L6 APEX2 PGAP1 SLC8A2 CACNG4 EFHB TSPAN17 CIROZ ATP7B S1PR5 SLC17A9 EYS PHF21B CCDC13 RGL3 ARHGAP39 TMEM14A HOXC11 DCHS1 FLT1 PDE6C SLC17A3 DNASE2B TMEM80 SLC2A13 DGKI LENG1 RSF1 SLC46A2 PPEF1 CACNA1H CCHCR1 XKR4 BRINP2 PCF11 UQCRFS1 ABCA2 PLEKHM1 STAG3 HGFAC RABGAP1L FBXL5 PET100 CR2 AHNAK2 CIMAP2 UBASH3B ZNF142 PRDM15 CDC27 WLS MCM6 ENGASE THSD1 SACS OR5I1 TBC1D9 LDLR PLOD3 OR5B12 ATP10D CNGA2 PTPRB SLC14A2 PDS5A IL2RB FBN1 PTPRN OCRL NFE2L2 DMRT3 TARDBP LILRA4 TPTE PZP PHKA2 ZNF366 PGBD1 DOCK2 CHST2 VEGFC AFF2 VMA12 OR4F15 LARP4 RGS12 PIKFYVE LMO7 CNTRL MTUS1 GPR85 RALGPS1 GPR108 PIK3CD RERE KLHL17 NTRK3 DDX20 MTARC1 NLRP4 METTL27 AHR DLGAP2 FBXW10 FREM2 NALCN PRDM16 OTOF SVIL NPHP3 PON2 GRID1 PLXNB3 RIPOR2 ZNFX1 LYZL6 ZNF517 FAM194C KAT7 BAIAP3 CDH17 EVX2 GRM3 CYP4X1 HMOX1 EHHADH DHX36 RC3H1 RBL1 DTX4 FOLH1 TTC34 SV2C NLGN2 PCDH11X SLC17A8 ANAPC1 CDK19 RBM19 CCDC40 POC5 TAOK2 TLR1 KBTBD3 KLHL6 KIF7 ANKRD42 AMN IGFL1 NICOL1 CDH2 ATXN2L VWA7 PSMD3 ELP1 DSCAML1 ARHGAP45 PPP1R14C DAZL CLSTN3 ZNF675 TRIOBP C9 BCLAF1 ZBP1 TREM1 ARMH1 DRC11 VPS13C B4GALT3 STK17B OR10J1 BRIP1 RFX3 SEC16A CCDC178 ARFGEF2 WDR97 PRX MYH14 GPER1 MMP13 BEND4 MAPK12 CEP126 CYP2D6 LYST MBD5 APOBEC3G MUCL3 DCN KCNG1 ABCB8 TREML1 H2BC26 NOP14 SERAC1 FAT4 AIM2 PPTC7 CBFB ARHGAP28 AP3S1 NALF1 IQGAP2 VAV3 CDC25B ANKRD62 FRA10AC1 MDGA2 PTPRC RBM42 UPK1B ERC1 XKR9 TRIM45 CRP ZNF92 DNAJC7 PLXNB1 FIBIN KBTBD13 PRPS1L1 NIBAN1 FMN2 FOXO1 CSDC2 SCAF1 SLC22A4 ZNF285 KIF23 TSPAN11 TENM2 RAVER1 LRP11 ZNF891 CC2D2A SPINK5 EIF2B5 MUC13 TCTN3 SERPINB5 SMC5 ITGB4 MSH4 ADGRA3 ZNF451 FCGBP CCDC190 ACTN2 SHANK1 PI4K2B CETP USP2 ZNF233 TMEM213 MBOAT1 ZC3H12D USP54 COG5 ST14 GTF2E1 EOMES COL22A1 TOX3 MMUT WDR25 WDR87 SOHLH1 SLC35G5 COL19A1 PPP1R18 ZMAT3 MTCL3 OR5D18 IMPG2 FLG2 HMX3 MBD4 DOCK11 AGR2 RPTOR GULP1 MYB ZNF846 CYP20A1 ELAVL2 C2CD4A ADA2 RAPGEF5 KLHL34 STARD9 IRS2 RASAL2 LAMB4 TRIM33 LYSMD4 BAG2 SMC1B MIOS EEA1 CHRM5 ARRDC2 SCN5A MAMDC4 JAK1 STUB1 SLITRK2 SEMA6D DMD BCAM CEP68 IGFBPL1 YTHDF1 KCND1 SLC22A6 HTR2B P3H3 ZNF521 FAM110A PIWIL2 ZSCAN12 MS4A10 RHOT2 BRWD1 HSPA1B CCR4 SLC6A16 OR6F1 HECW2 EXOC4 SMTNL1 VIPR1 OR5L1 ARF4 SLC35A2 MEIOB TREM2 ALKBH6 CLCA1
Column: CAS-110-1760-s002.xlsx-Table_S2-Unnamed_263
Caption: clearly belonged to the chromosomal‐stable type, whereas group C showed high chromosomal instability (Figure **S1**)  Click here for additional data file

Genes (5): MSH2 POLG TP53 BRCA2 BRCA1
Column: CAS-110-1760-s002.xlsx-Table_S3-Table_S3_Pathogenic_germline_point_mutation; CAS-110-1760-s002.xlsx-Table_S3-Unnamed_83
Caption: clearly belonged to the chromosomal‐stable type, whereas group C showed high chromosomal instability (Figure **S1**)  Click here for additional data file

Genes (7): MSH2 TP53 DMBT1 POLQ GSTM1 BRCA1 BRCA2
Column: CAS-110-1760-s002.xlsx-Table_S4-Unnamed_1
Caption: clearly belonged to the chromosomal‐stable type, whereas group C showed high chromosomal instability (Figure **S1**)  Click here for additional data file

Genes (137): POLD3 IFT140 FAM110B ZNF652 MAP3K4 TAOK1 CTDSP2 NSD3 SBSPON PREX1 BPTF TNS4 IL4R AHCYL1 USP32 KDM2A MATN2 HIKESHI RALGAPA1 PPFIA1 PSMD3 KLHL25 CREBBP FRAS1 BAIAP2 SACK1D HERC1 TAF15 DMXL2 SPEN BAG4 CCDC47 UBE2I CBX1 SLC25A13 HNRNPD NUP54 LDLRAD3 MED1 PITPNB RC3H1 DDHD2 GET1 ZFAND1 CDC73 USP22 DDX59 YEATS2 ARID4B PSMC5 GAB2 UBE2D4 HCK PLCB4 SCYL1 IGF1R RPS6KB1 PEAK1 FBXL20 SUPT6H STIL NDUFS2 INTS2 PTK2B THRA FAM227B DUSP16 POLR2A ZNF329 SLAIN2 DDX5 CLTC SP1 LRSAM1 CCDC43 PC SNX16 CDC42BPG TGFBR3 RAB2B TRAF3 SYNRG REC114 HOOK3 BCAS3 DDX39B ADAM9 ABCA5 MACF1 REV1 SPECC1 MAX GSDMB GOLGA7 GNA13 POLR1D TMC6 UTP18 NOL11 UBQLN2 SCAPER MSI2 PTPRT BRD10 UBE2Q2 RPS24 ELF1 CHD6 SNX13 BCOR ESR1 UNC13C MPZL1 ATP6V1D UCP2 UCKL1 LRP5 IMMP1L ASH2L VPS35L DCHS1 ZNF606 HGS RNF43 TANC2 HEATR6 ERBB2 TOP2B FRS2 ZC3H7A VMP1 EFNA1 RHOQ MALRD1 ZFP64 SKAP1 TRIM37
Column: CAS-110-1760-s002.xlsx-Table_S5-Unnamed_7
Caption: clearly belonged to the chromosomal‐stable type, whereas group C showed high chromosomal instability (Figure **S1**)  Click here for additional data file

Genes (127): REC114 PNOC NET1 COL1A1 HERPUD2 TACC1 CCDC88B MACROD1 TESMIN MAST2 CHRM1 ABCA8 SHISA9 OXR1 MMP16 FASTKD1 PPP1R42 DCPH1 IKBKB SPECC1L CXCL9 PHB1 EIF4G3 KASH5 NTRK3 DBN1 ORMDL3 TOM1L1 WNT4 BCAS3 FAM117A TEX14 TLCD1 SDCBP ATP8A1 PRSS3 YWHAE PSMD8 SMARCD2 CBR1 MAP3K10 NOVA1 MYO18A ANO1 ZNF280D PCK2 ZC3H7A UNC5D PLAAT4 LYN NQO1 MFAP4 DET1 MIEN1 SCAPER CHCT1 SYNE2 CLTC HEATR6 SPAG9 SLC9A8 MDGA2 JAK2 ACBD5 ARHGAP27 FRMD4A FAM20A DNAH2 SEMA3C MGRN1 NIBAN3 EFCAB5 SYNPO2L KHDRBS2 UNC13C ASTN1 NFKBIL1 PIK3R3 CDC27 RGS9 ARHGAP17 CDK2 SENP8 NAV2 FOXM1 CDK12 TNS4 GRIP1 PRR11 AGMO PTPN1 JPH2 EIF2S2 VMP1 ABAT CD34 DBF4B FYN SHANK2 LPIN3 POLD3 DLG2 PIGH PLXDC2 ASH2L GSDMA GBP1 PTPRR MSI2 PCTP RBM25 LYZL6 NCALD FCHO1 COP1 KAT7 CCR7 POLG2 RBM3 TRIM37 SLC25A21 SLC15A5 RAB11FIP1 NRG1 FRMD8 SCNN1B CSMD3
Column: CAS-110-1760-s002.xlsx-Table_S5-Unnamed_8
Caption: clearly belonged to the chromosomal‐stable type, whereas group C showed high chromosomal instability (Figure **S1**)  Click here for additional data file

Genes (119): ZNF652 SACK1D BAIAP2 EFNA1 DDX59 CLTC ESR1 RPS6KB1 DDHD2 FBXL20 SNX13 ASH2L ZFP64 ABCA5 HIKESHI USP22 ZFAND1 IL4R TGFBR3 SNX16 UBE2D4 BPTF AHCYL1 TAOK1 BRD10 MPZL1 PTK2B UTP18 MAP3K4 YEATS2 GOLGA7 LRSAM1 MALRD1 FRS2 VMP1 LDLRAD3 TRIM37 HEATR6 GET1 TAF15 USP32 IMMP1L RNF43 GAB2 ERBB2 POLR1D REC114 SLC25A13 TOP2B MACF1 SPEN MED1 BCAS3 ZNF329 DDX39B CBX1 INTS2 POLD3 NOL11 ATP6V1D TMC6 GSDMB NSD3 RHOQ MAX REV1 KLHL25 RC3H1 PTPRT THRA SPECC1 BCOR HERC1 SKAP1 KDM2A IFT140 SCYL1 PITPNB TNS4 FRAS1 UBE2Q2 TRAF3 LRP5 NDUFS2 ZNF606 MATN2 ADAM9 VPS35L UCP2 UBE2I TANC2 CCDC47 MSI2 CDC42BPG SUPT6H SCAPER CHD6 RAB2B RPS24 UCKL1 UNC13C SP1 DMXL2 CCDC43 PREX1 SYNRG STIL HCK CREBBP BAG4 CTDSP2 PSMC5 PLCB4 DCHS1 RALGAPA1 DUSP16 HOOK3 PPFIA1 FAM110B
Column: CAS-110-1760-s002.xlsx-Table_S5-Unnamed_16
Caption: clearly belonged to the chromosomal‐stable type, whereas group C showed high chromosomal instability (Figure **S1**)  Click here for additional data file

Genes (122): DBF4B NQO1 PNOC PRR11 NIBAN3 KAT7 PCK2 FRMD4A ZNF280D GSDMA CDK2 GRIP1 RBM3 ARHGAP17 GBP1 UNC5D ABAT TRIM37 ABCA8 SEMA3C ASH2L CCR7 JPH2 FOXM1 FAM117A MYO18A OXR1 FYN MFAP4 CD34 MAP3K10 FCHO1 NCALD PIGH CBR1 ASTN1 POLD3 SLC9A8 SYNPO2L PLAAT4 HERPUD2 MDGA2 EIF2S2 SLC25A21 ANO1 KHDRBS2 ACBD5 TEX14 EFCAB5 CSMD3 RAB11FIP1 SHISA9 MMP16 CCDC88B SPECC1L ORMDL3 ZC3H7A REC114 ARHGAP27 TNS4 COP1 DLG2 SCNN1B PSMD8 HEATR6 EIF4G3 MGRN1 VMP1 SDCBP NOVA1 TLCD1 LPIN3 DET1 FAM20A WNT4 BCAS3 POLG2 NRG1 MACROD1 NFKBIL1 ATP8A1 KASH5 PTPRR MSI2 MAST2 SYNE2 SENP8 FRMD8 PIK3R3 RBM25 PTPN1 DCPH1 SLC15A5 UNC13C NTRK3 COL1A1 CHRM1 AGMO SPAG9 YWHAE IKBKB CXCL9 DBN1 PCTP TACC1 SMARCD2 FASTKD1 CDK12 LYZL6 RGS9 NET1 TESMIN CHCT1 PRSS3 CDC27 CLTC NAV2 SHANK2 TOM1L1 JAK2 PHB1 PLXDC2
Column: CAS-110-1760-s002.xlsx-Table_S5-Unnamed_17
Caption: clearly belonged to the chromosomal‐stable type, whereas group C showed high chromosomal instability (Figure **S1**)  Click here for additional data file

Paper: PMC6500962 (part 2 of 2)
